Paper: PMC9251787
Source: Rummagene, which extracts columns of genes from supplementary tables. Genes are given as human symbols even where the study used another organism, and not in the table's order.

Column: mmc1.xlsx-Table_S1-Unnamed_2
Caption: Supplemental Table S1
Genes (23): BCLAF1, CHERP, KCTD5, KIF11, PHF5A, PRSS1, PSMD4, RBM10, RBM17, RPL18A, RPL19, RPL5, SF3B1, SF3B2, SF3B5, SNRPA1, SRRM1, SRRM2, SRSF3, SRSF7, THRAP3, TRIM21, WDR77
